Gene lists read by software from the paper's tables and supplementary files (Rummagene). Names were converted to human gene symbols, whatever the organism studied; row order is not kept.

Genes (615): A4GALT, ABCA9, ABI3, ABI3BP, ABL2, ACADVL, ACAP1, ACTA2, ACTN1, ADAM12, ADAM33, ADAMTS4, ADAMTS5, ADAMTSL3, ADAMTSL4, AEBP1, AGPAT2, AHNAK2, AIF1, AK1, AKAP12, AKR1C1, AKT3, ALDH1A3, AMOTL1, AMOTL2, ANGPTL1, ANGPTL2, ANGPTL4, ANK2, ANTXR2, AOC3, AOPEP, AP2M1, APBB1IP, APOBEC3G, APOC1, APOD, APOE, ARHGAP1, ARHGAP4, ARHGAP45, ARHGAP6, ARHGAP9, ARHGEF1, ARHGEF17, ARL4C, ARL4D, ARMCX1, ARMCX2, ARPC1A, ARPC1B, ARPC5L, ARRDC1, ASPN, ATN1, ATP2B4, AXL, BAD, BASP1, BATF, BBX, BCAM, BCAR1, BCL2A1, BEX3, BGN, BMERB1, BMP1, BNC2, BOC, BSG, BST2, BTG1, C12orf57, C14orf132, C1QA, C1QB, C1QTNF3, C1R, C1RL, C1S, C1orf122, C1orf162, C7, CALD1, CAPG, CAPZB, CARD8, CAV2, CAVIN1, CAVIN3, CBX6, CCDC102B, CCDC8, CCDC80, CCDC88C, CCL2, CCL5, CCN1, CCN5, CCS, CD14, CD151, CD248, CD276, CD68, CD79B, CD81, CD83, CD9, CD99, CDIPT, CDK4, CDKN1A, CDKN1C, CEBPB, CERCAM, CETN2, CFD, CFH, CFL2, CHCHD7, CHMP4A, CHPF, CHRDL1, CILP, CLDN11, CLEC11A, CLU, CMTM3, CMTM7, CNOT12, CNPY4, COL16A1, COL18A1, COL5A1, COL8A1, COLEC12, COMP, COPS6, COPS8, COPZ2, COTL1, COX7A1, COXFA4L2, CRABP2, CREB5, CREM, CRIP2, CRISPLD2, CRYAB, CSK, CSRP1, CSRP2, CSTB, CTHRC1, CTSD, CTTN, CXCL12, CYBRD1, CYGB, CYP1B1, CYTH1, CYTH4, CYTIP, DAPK3, DBN1, DCLK1, DDR2, DEF6, DEGS1, DEPP1, DES, DLC1, DMD, DOCK8, DOK2, DPYSL3, DSE, DTX3, DUSP2, DUSP23, EBF1, ECHDC2, ECM2, EFEMP1, EFEMP2, EFHD1, EGFR, EHD2, EID1, EIF4A2, EMILIN1, EPN2, ETV1, EVL, EZR, F10, FAM110B, FARP1, FBLN5, FBN1, FBXO17, FERMT2, FERMT3, FEZ1, FHL1, FHL3, FILIP1, FKBP10, FKBP14, FKBP8, FKBP9, FLNA, FMNL1, FN1, FNBP1, FSTL3, FXYD5, FZD7, GABARAPL1, GABARAPL2, GADD45B, GADD45G, GALNT11, GAMT, GAS1, GAS6, GASK1B, GCHFR, GEM, GFPT2, GFUS, GIMAP1, GIMAP4, GIMAP7, GLG1, GLI3, GNB4, GNG11, GOLGA2, GPC1, GPC3, GPNMB, GPSM3, GPX1, GPX3, GPX4, GPX8, GREM1, GRN, GUCY1B1, GULP1, H1-0, H1-2, HAS2, HCFC1R1, HCST, HEBP1, HES4, HLA-DPB1, HLA-DQA1, HLX, HOXB2, HPCAL1, HSD3B7, HSH2D, HSPB1, HSPB2, HSPB6, HTRA1, HTRA3, HYI, ICAM2, ID4, IGFBP3, IGFBP6, IGFBP7, IKZF3, IL10RA, IL11RA, IL15RA, IL16, IL34, INMT, INPP5D, IRAG1, ISCU, ISG20, ISLR, ISYNA1, ITGA5, ITGB7, ITGBL1, ITM2B, IVNS1ABP, KANK2, KCNE4, KDELR1, KLHDC8B, KRT10, KRT8, LAMA2, LAMB2, LAMC1, LAMP2, LAPTM5, LARP6, LAT, LATS2, LCP2, LGALS1, LGALS3BP, LHFPL6, LIMD2, LMCD1, LMNA, LMO4, LMOD1, LOX, LOXL1, LRP10, LRRC32, LSP1, LTB, LTBP1, LTBP2, LTBP3, LTBP4, LTBR, LY6E, MAB21L2, MAP1A, MAP1B, MAP1LC3A, MAPKAP1, MARCKSL1, MARVELD1, MDK, MEIS1, MEIS2, MFAP2, MFAP5, MFGE8, MFNG, MGLL, MGP, MINDY2, MMP14, MMP19, MMP23B, MPDZ, MPRIP, MRC2, MRPL43, MS4A6A, MSRB2, MSRB3, MT1X, MX1, MXRA8, MYADM, MYL6B, MYL9, MYOF, NAV1, NCOR2, NDUFA11, NDUFAF3, NEXN, NFASC, NFATC4, NHERF2, NKG7, NME4, NNMT, NOTCH3, NPC2, NR2F1, NR4A1, NRP1, NUCB1, NUPR1, OAZ2, OMD, OPTN, OS9, OSBPL1A, OSR2, P4HA1, P4HA2, PAK2, PALLD, PALM, PAM, PAXX, PBX3, PCOLCE2, PCSK5, PDE1A, PDK4, PDLIM4, PDLIM7, PDZRN3, PEBP1, PECAM1, PELO, PFN2, PGF, PHGDH, PHLDA3, PHLDB1, PHLDB2, PHPT1, PHYHD1, PIM2, PKD1, PKD2, PLAC9, PLBD2, PLCG2, PLD3, PLEKHH2, PLN, PLOD1, PLS3, PLXDC1, PLXDC2, PNRC1, PODN, POSTN, POU2F2, PPDPF, PPFIBP1, PPIC, PPP1R14A, PRAF2, PRELP, PRKCH, PRKG1, PRNP, PSAP, PTGDS, PTGES, PTGIR, PTGIS, PTK7, PTMS, PTPN6, PTPN7, PTPRS, RAB31, RAB34, RAB7A, RAC2, RAMP1, RASGRP3, RASSF5, RASSF7, RBMS1, RBMS3, RBPMS, RCAN2, RCN3, RGS16, RGS19, RGS2, RHOG, RHOQ, RIN2, RNASE1, RNASE6, RNASEH2C, RNASET2, RNF146, RPL28, RPL35, RPL37, RPLP2, RPS19, RSPO3, RTL8A, RTL8C, RUNX3, S100A13, S100A9, S1PR3, SAMD11, SAR1A, SAT2, SCPEP1, SEC11A, SEC61G, SEC62, SELENOM, SELPLG, SERF2, SERPINB9, SERPINE1, SERPING1, SERPINH1, SFRP2, SGCA, SGCE, SH3BGRL, SH3BP5, SH3PXD2A, SHC1, SKAP1, SLC2A3, SLC39A13, SLFN5, SLIT2, SLIT3, SLPI, SMARCD3, SMCHD1, SMOC2, SNCG, SP140, SPARCL1, SPART, SPHK1, SPI1, SPIN1, SPOCK1, SPOCK2, SPON2, SPP1, SPRY1, SRGAP1, SRPX, SSC5D, SSR4, STEAP2, STK17A, STK3, STOM, SULF1, SVIL, SYDE1, SYNGR1, SYNPO2, TAGAP, TAGLN, TBC1D10C, TCEA2, TCEAL4, TCEAL9, TFPI, TGFB1I1, TGFB3, TGFBR3, THBS3, THBS4, TIMP1, TLN1, TM2D3, TMC6, TMED1, TMED3, TMEM107, TMEM109, TMEM115, TMEM141, TMEM176A, TMEM204, TMEM47, TMT1A, TNC, TNFAIP2, TNS1, TNXB, TP53I13, TPBG, TPM2, TPST1, TRIP10, TRIP6, TSC22D3, TSPAN14, TSPAN4, TUBB6, TXNIP, UACA, UBE2E2, UCHL1, UCP2, UGCG, UPP1, VASN, VAT1, VEGFB, VGLL3, VGLL4, VKORC1, VOPP1, WAS, WDR13, WDR45, WWTR1, YIPF2, YIPF3, ZBTB16, ZBTB20, ZEB1, ZFHX3, ZFHX4, ZFTRAF1, ZFYVE21, ZNF428, ZNF503, ZNF532, ZYX
Column: mmc2.xlsx-1_All_HR_High_Risk_gene_list-gene_symbol

Genes (479): A4GALT, ABCA9, ABI3BP, ABL2, ACADVL, ACTA2, ACTN1, ADAM12, ADAM33, ADAMTS4, ADAMTS5, ADAMTSL3, ADAMTSL4, AEBP1, AHNAK2, AK1, AKAP12, AKR1C1, AKT3, ALDH1A3, AMOTL1, AMOTL2, ANGPTL1, ANGPTL2, ANGPTL4, ANK2, ANTXR2, AOC3, AOPEP, AP2M1, APOD, APOE, ARHGAP1, ARHGAP6, ARHGEF17, ARL4D, ARMCX1, ARMCX2, ARPC1A, ASPN, ATN1, ATP2B4, AXL, BAD, BASP1, BBX, BCAM, BCAR1, BEX3, BGN, BMERB1, BMP1, BNC2, BOC, BSG, BST2, C12orf57, C14orf132, C1QTNF3, C1R, C1RL, C1S, C1orf122, C7, CALD1, CAPZB, CAV2, CAVIN1, CAVIN3, CBX6, CCDC102B, CCDC8, CCDC80, CCL2, CCN1, CCN5, CCS, CD151, CD248, CD276, CD81, CD99, CDIPT, CDK4, CDKN1A, CDKN1C, CEBPB, CERCAM, CETN2, CFD, CFH, CFL2, CHPF, CHRDL1, CILP, CLDN11, CLEC11A, CLU, CMTM3, CNOT12, CNPY4, COL16A1, COL18A1, COL5A1, COL8A1, COLEC12, COMP, COPS6, COPS8, COPZ2, COX7A1, COXFA4L2, CRABP2, CREB5, CRIP2, CRISPLD2, CRYAB, CSRP1, CSRP2, CTHRC1, CTTN, CXCL12, CYBRD1, CYGB, CYP1B1, DAPK3, DBN1, DCLK1, DDR2, DEGS1, DEPP1, DES, DLC1, DMD, DPYSL3, DSE, DTX3, EBF1, ECHDC2, ECM2, EFEMP1, EFEMP2, EFHD1, EGFR, EHD2, EID1, EIF4A2, EMILIN1, EPN2, ETV1, F10, FAM110B, FARP1, FBLN5, FBN1, FBXO17, FERMT2, FEZ1, FHL1, FHL3, FILIP1, FKBP10, FKBP14, FKBP8, FKBP9, FLNA, FN1, FSTL3, FZD7, GABARAPL1, GABARAPL2, GADD45B, GADD45G, GALNT11, GAMT, GAS1, GAS6, GASK1B, GEM, GFPT2, GLG1, GLI3, GNB4, GNG11, GOLGA2, GPC1, GPC3, GPNMB, GPX3, GPX4, GPX8, GREM1, GRN, GUCY1B1, GULP1, H1-0, HAS2, HCFC1R1, HEBP1, HES4, HLX, HOXB2, HSD3B7, HSPB1, HSPB2, HSPB6, HTRA1, HTRA3, HYI, ID4, IGFBP3, IGFBP6, IGFBP7, IL11RA, IL15RA, IL34, INMT, IRAG1, ISCU, ISLR, ISYNA1, ITGA5, ITGBL1, ITM2B, KANK2, KCNE4, KDELR1, KLHDC8B, KRT10, LAMA2, LAMB2, LAMC1, LAMP2, LARP6, LATS2, LGALS1, LGALS3BP, LHFPL6, LMCD1, LMNA, LMO4, LMOD1, LOX, LOXL1, LRP10, LRRC32, LTBP1, LTBP2, LTBP3, LTBP4, LTBR, LY6E, MAB21L2, MAP1A, MAP1B, MAP1LC3A, MAPKAP1, MARVELD1, MDK, MEIS1, MEIS2, MFAP2, MFAP5, MFGE8, MGLL, MGP, MINDY2, MMP14, MMP19, MMP23B, MPDZ, MPRIP, MRC2, MRPL43, MSRB2, MSRB3, MT1X, MXRA8, MYADM, MYL6B, MYL9, MYOF, NAV1, NCOR2, NDUFA11, NDUFAF3, NEXN, NFASC, NFATC4, NME4, NNMT, NOTCH3, NPC2, NR2F1, NR4A1, NRP1, NUCB1, NUPR1, OAZ2, OMD, OPTN, OS9, OSBPL1A, OSR2, P4HA1, P4HA2, PALLD, PALM, PAM, PBX3, PCOLCE2, PCSK5, PDE1A, PDK4, PDLIM4, PDLIM7, PDZRN3, PEBP1, PELO, PFN2, PGF, PHGDH, PHLDA3, PHLDB1, PHLDB2, PHPT1, PHYHD1, PKD1, PKD2, PLAC9, PLBD2, PLD3, PLEKHH2, PLN, PLOD1, PLS3, PLXDC1, PLXDC2, PNRC1, PODN, POSTN, PPFIBP1, PPIC, PPP1R14A, PRAF2, PRELP, PRKG1, PRNP, PSAP, PTGDS, PTGES, PTGIR, PTGIS, PTK7, PTMS, PTPRS, RAB31, RAB34, RAB7A, RAMP1, RBMS1, RBMS3, RBPMS, RCAN2, RCN3, RGS16, RGS2, RHOQ, RIN2, RNASEH2C, RNF146, RSPO3, RTL8A, RTL8C, S100A13, S1PR3, SAMD11, SAR1A, SAT2, SCPEP1, SEC11A, SEC62, SELENOM, SERF2, SERPINE1, SERPING1, SERPINH1, SFRP2, SGCA, SGCE, SH3BGRL, SH3BP5, SH3PXD2A, SHC1, SLC2A3, SLC39A13, SLIT2, SLIT3, SLPI, SMARCD3, SMOC2, SNCG, SPARCL1, SPART, SPHK1, SPIN1, SPOCK1, SPON2, SPRY1, SRGAP1, SRPX, SSC5D, STEAP2, STK3, STOM, SULF1, SVIL, SYDE1, SYNGR1, SYNPO2, TAGLN, TCEA2, TCEAL4, TCEAL9, TFPI, TGFB1I1, TGFB3, TGFBR3, THBS3, THBS4, TIMP1, TLN1, TM2D3, TMED1, TMED3, TMEM109, TMEM115, TMEM176A, TMEM204, TMEM47, TMT1A, TNC, TNFAIP2, TNS1, TNXB, TP53I13, TPBG, TPM2, TPST1, TRIP10, TRIP6, TSPAN4, TUBB6, UACA, UBE2E2, UCHL1, UGCG, VASN, VAT1, VEGFB, VGLL3, VGLL4, VKORC1, WDR13, WDR45, WWTR1, YIPF2, YIPF3, ZBTB16, ZBTB20, ZEB1, ZFHX3, ZFHX4, ZFTRAF1, ZFYVE21, ZNF428, ZNF503, ZNF532, ZYX
Column: mmc2.xlsx-2_Stromal-HR_gene_list-gene_symbol

Genes (271): ADAMDEC1, ADH5, ADI1, AGR2, AHCYL1, AHI1, AK3, AKNA, ALDH2, ANKRD28, APP, ARF4, ARF6, ARHGAP30, ARL3, ARL6IP1, ARPC2, ARPC4, ATP2A2, AZI2, BCAP29, BEX4, BIRC3, C12orf75, C2, C5orf24, CAPZA1, CARD16, CARHSP1, CASP1, CASP8, CAST, CBY1, CCL4, CCNI, CD2, CD24, CD247, CD27, CD302, CD3D, CD3E, CD3G, CD4, CD48, CD53, CD7, CD74, CD79A, CD84, CDC42SE2, CELF2, CEMIP2, CFL1, CIBAR1, CITED2, CKLF, CKS2, CLDN7, CLIC1, CMC1, CNOT6L, COX5A, CPM, CST7, CTDSP2, CTSH, CTSW, CXCL1, CXCL14, CYB5A, CYBB, CZIB, DBI, DCK, DCTN6, DCTPP1, DENND2D, DERL3, DHRS3, DIAPH1, DYNC1I2, EDIL3, EDNRB, EEF1B2, EHD4, EI24, EMB, EML4, EMP2, EPB41L2, EPCAM, EPDR1, EPS8, ETHE1, ETS1, EVI2A, EVI2B, FABP5, FHL2, FUCA2, FXYD3, G3BP2, GCSH, GLRX, GLT8D1, GMFG, GNG12, GPR160, GPR65, H2AZ1, HAAO, HCLS1, HERPUD1, HES1, HEXB, HIBADH, HINT1, HLA-A, HLA-C, HLA-DPA1, HLA-DRA, HMGN2, HNRNPA0, HPF1, HSPA8, HSPD1, HSPE1, IDI1, IKZF1, IL2RG, IL7R, IRF8, ITGA6, ITIH5, ITM2A, JPT1, KCNN3, KLF10, KLF4, KLF6, KLRB1, LEPROT, LEPROTL1, LGALS4, LGALS9, LIMS1, LXN, MACROH2A1, MATN2, MPZL1, MRFAP1, MXRA5, MYC, NAMPT, NCF1, NCKAP1, NDFIP2, NEDD9, NHERF1, OAS1, OCIAD2, ODC1, OSTF1, PARK7, PCDH18, PCNP, PDE4B, PDGFRA, PGM1, PGRMC2, PID1, PIGR, PLAC8, PLAU, PLEK, PNP, POU2AF1, PRKAR1A, PRKCB, PROCR, PRR13, PSD3, PSMA5, PSMB8, PSMB9, PTGR1, PTPRC, PTTG1, RAB11FIP1, RAB1A, RAB32, RAB5IF, RABAC1, RAN, RAP1A, RBM47, RBP1, REL, REXO2, RHOA, RHOH, RNF213, RPA3, RPL38, RPS15A, RPS18, RPS2, RPS6, S100P, SAMSN1, SCARA5, SDCBP, SEC14L1, SEC23A, SEC24D, SEC31A, SEL1L3, SELENBP1, SELENOP, SELENOW, SELL, SH3D19, SIT1, SKP1, SLA, SLC25A5, SLC38A2, SLMAP, SMAD5, SMARCA2, SMPDL3A, SNRPG, SNX7, SOCS1, SPCS3, SSBP3, ST13, STMN1, SUMO2, TAP1, TCEAL8, TCIM, TENT5C, TFF3, TM2D1, TM2D2, TMED2, TMEM165, TMEM50A, TMEM59, TMEM98, TNFRSF17, TPD52, TPM1, TPM3, TPM4, TUBA1C, TUBA4A, TUBB, TXN, UAP1, UBE2J1, UGDH, VASP, VDAC1, WLS, XBP1, YIPF5, YWHAQ, ZNF703
Column: mmc2.xlsx-3_All-LR_Low_Risk_gene_list-gene_symbol

Genes (119): ADAMDEC1, ADH5, ADI1, AHCYL1, AHI1, AK3, ALDH2, APP, ARF4, ARL3, ATP2A2, AZI2, BCAP29, BEX4, C2, C5orf24, CARHSP1, CAST, CBY1, CCNI, CD302, CIBAR1, CITED2, CPM, CTDSP2, CXCL1, CXCL14, CYB5A, CZIB, DCTN6, DHRS3, DYNC1I2, EDIL3, EDNRB, EI24, EMP2, EPB41L2, EPDR1, EPS8, FHL2, FUCA2, GCSH, GLT8D1, GNG12, HAAO, HES1, HEXB, HIBADH, HNRNPA0, HPF1, ITIH5, ITM2A, KCNN3, KLF10, KLF4, LEPROT, LIMS1, LXN, MATN2, MPZL1, MRFAP1, MXRA5, MYC, NCKAP1, PARK7, PCDH18, PCNP, PDGFRA, PGM1, PGRMC2, PID1, PLAU, PRKAR1A, PROCR, PSD3, PTGR1, RAB1A, RAB32, RABAC1, RBP1, REXO2, RHOA, SCARA5, SDCBP, SEC23A, SEC24D, SEC31A, SELENBP1, SELENOP, SELENOW, SH3D19, SKP1, SLC38A2, SLMAP, SMAD5, SMARCA2, SMPDL3A, SNX7, SSBP3, ST13, SUMO2, TCEAL8, TCIM, TM2D1, TM2D2, TMED2, TMEM165, TMEM50A, TMEM59, TMEM98, TPM1, TPM4, TUBB, UAP1, UGDH, WLS, YIPF5, YWHAQ, ZNF703
Column: mmc2.xlsx-4_Stromal-LR_gene_list-gene_symbol

Genes (15): ADAMDEC1, CITED2, CXCL14, EDIL3, EDNRB, HES1, ITIH5, KCNN3, MATN2, PDGFRA, PROCR, RBP1, SLMAP, SMPDL3A, TCIM
Column: mmc2.xlsx-5_revised_Stromal-LR_gene_list-x

Genes (10): ADAMDEC1, BMP5, COL4A6, CXCL14, HPSE2, LAMC3, SALL1, SHISA6, TRPA1, WNT2
Column: mmc2.xlsx-6_Low-risk_Genes_S1G-Unnamed_3

Genes (12): ADAMDEC1, BMP5, CCL11, COL4A6, CXCL14, HPSE2, LAMC3, PDGFRA, SALL1, SCARA5, TRPA1, WNT2
Column: mmc2.xlsx-6_Low-risk_Genes_S1G-Unnamed_5

Paper: PMC12419087
